Source: Rummagene, which extracts columns of genes from supplementary tables. Genes are given as human symbols even where the study used another organism, and not in the table's order.

Genes (1949): NEK1, ZNF525, STK40, ERCC4, TRMT9B, SLPI, FLT4, IGF2BP1, ACSS1, HACD1, C3, VAPB, SYF2, SLC9A8, IFNGR1, PARP8, WNT10A, TTYH3, TUBGCP3, DERL1, PNRC1, GLG1, CD164, PLK2, FAM149A, KLHL42, ZNF738, LZTS1, CLEC3B, MYB, RGS1, ZNF444, MAVS, EXOSC10, TNIP2, ITGA6, CCNG2, HERC6, UNC93A, USP10, PPIA, WDR36, MMP7, ZNF18, SSTR1, ZNF329, TICAM1, USP33, TBX3, TWSG1, STK17B, FREM2, ZMAT1, SGPP1, IL1R2, TMEM41B, KHDRBS1, HEPACAM2, POSTN, FAM3A, OTULINL, DCAF12L1, GPAM, CAAP1, BLOC1S6, DHDH, CBX2, NEO1, RNF114, RGS14, MEX3B, SPAG9, TFPI, STC2, IL4R, RRM2, PPP1R21, DNAJB6, TEX30, EIF3B, COL22A1, RGS16, CUL5, CHST2, PHACTR2, SLC9A6, ATP2A2, SDSL, SHOC1, GNLY, NEB, FAM32A, CDV3, TFCP2L1, ACSL4, FBXL17, GPT2, ADGRB1, SMARCAD1, ARHGAP29, CD300A, VBP1, FAM186B, KCTD18, VDAC3, L1TD1, RHOBTB3, ZMYM2, RRP12, SET, FHDC1, ZNF626, DRAM1, NPNT, NTRK2, GADD45B, TFF3, WNT9B, HDAC8, CDS1, ZFAND6, RXYLT1, FRG1, RAP1GDS1, RIN2, GAD1, MAOA, TMSB4X, RPRD1A, GOLGA3, TBC1D23, AP2B1, API5, MTDH, HAVCR2, FAT1, SNX3, SPATA7, TRPS1, MCM2, NDUFS5, MAPK1, NUP210, ZNF33B, ELN, NFXL1, KLF5, C1QTNF6, ZCCHC10, SIPA1L1, ADCYAP1, GORAB, NPHP1, UTP14A, C5AR1, SYTL2, PARD6B, RGS4, SNX12, ZNF250, GMFB, CDC27, LRCH1, GPX7, NFYB, CXCL12, YTHDF1, ETV1, ENAH, CPXM1, USP9Y, OSM, DSTYK, SF3A3, RHEX, LEMD3, ABCC9, NRN1, CEP350, PRF1, BICRAL, SLC4A9, SLC4A3, THUMPD2, EXPH5, GKAP1, ALS2CL, SCAF11, ZIC2, UBE2J2, ABHD2, PDS5B, CDK5RAP1, SEC63, HADH, MVB12A, MTMR12, KCTD15, USP31, PLEKHO2, DAPK1, TSLIG3A, SH3GL3, SUSD3, DBT, PSMB5, CELF1, LIAT1, STC1, DHX34, SAXO4, ZDHHC21, SLC9A1, ABCA8, NENF, MACIR, PTPN13, NACA, STARD3NL, DENND6A, FAM81B, SLC7A3, WFDC5, DACT2, UBE2I, COL9A2, FAM107A, PGPEP1, C2CD4A, PABPC4L, ITPRID2, SAAL1, CCSAP, PARP14, LYRM9, GRB7, MMP9, C8orf33, TUBA1A, TAC1, NFATC4, EGR1, SPEF2, ATRN, R3HDML, COL15A1, ATOX1, NDUFAF4, TMEM14C, ELF5, F13A1, NUCKS1, ACACB, NDUFAB1, USP22, ATAD2B, PXMP4, KBTBD11, SOBP, RCC2, SLC38A1, RSPO4, MGLL, UBIAD1, PACSIN2, MRFAP1L1, MAEA, SLCO4C1, E2F6, FHL3, DDX3Y, CTCF, KIF3A, SH3GLB1, GLDC, CD47, AHCY, DYNC2H1, CD46, PIK3C2B, SRP9, RGS2, ELMOD2, CEP20, SESN2, GSPT1, ITSN2, UPF2, LRPPRC, SLCO3A1, CPNE7, MEIS3, ATG4C, PFDN4, SEL1L3, ATP5MC1, PTGFR, MSRA, CPNE3, ZNF502, ARMCX2, HRNR, CYP17A1, HSD17B4, COPS4, NCOA1, KMT5B, SLC25A14, NUDT10, TFDP1, PLPP2, MAP3K7, BCL7A, CARS1, BAZ1A, SLTM, MPHOSPH6, COQ10B, PGA3, KDSR, AGT, FGG, EFNB1, KIAA2013, ZNF185, BCL7B, FABP1, SLC7A13, CDR2L, RPGR, TET2, CAVIN2, TPST1, RPL6, FBN1, HPRT1, NIPA1, SIRT4, TAF4, PARP1, CHD1L, CBY3, KIF13A, SPTLC1, IQSEC1, CD276, USO1, PPIF, SIGLEC9, ALB, CAPRIN2, SRM, CIMAP3, ARSJ, EML1, DIRAS1, WFDC1, GLTP, MAP9, YAF2, C9orf72, CEP152, SCN2A, AQP6, SERINC5, CD2, KNG1, GATAD2A, IFI16, PCNX1, REEP3, ACVRL1, VAPA, SLC5A9, TM2D1, TCEAL7, PRSS22, MUC2, SHROOM1, SLC15A1, PARP4, FAM193A, FNTA, ST6GAL1, CYB5R2, ARF6, ASCC2, ATF6, PPP1CC, IFT81, NMUR1, MBNL2, ARFGAP3, IQGAP1, THUMPD1, CNOT6L, FAR1, ADNP2, EDN1, DNAJB1, ANPEP, MARVELD1, TNRC6B, CFDP1, ELAVL1, IGFBP1, UBL5, LRP5, CKB, EFEMP1, MRPL11, FAM124A, C17orf58, TMEM268, CXCL2, FAM171A1, ST3GAL1, HGSNAT, SAMD9L, KIF11, PLEKHB1, PPM1K, NR3C2, KPNA2, BNIP1, DUSP12, ZNF772, TLK2, CDA, GCA, IGFBP2, ZNF229, EFNB2, BCAM, CXCL3, ALPL, EIF2S3, SCNN1B, IPO5, LATS1, WNT11, PPP4R3A, STAC2, HESX1, LMAN2, WDFY1, LAMC1, DAAM1, DLX3, APOB, LBH, EPHA7, FAM135A, APLNR, PROS1, PAEP, CBLN4, ZNF736, ZNF24, RP9, AHNAK, ZC3H7A, ITPR2, RECK, GLIPR2, TUBB8, MAPRE3, RPN1, SAPCD2, SLC71A2, GIMAP6, ZNF552, GTF2IRD1, PTPRS, RNF38, LOX, IPO8, ARID5A, SIPA1L2, SERPINB1, SLC2A10, SELENOW, ATP8A1, ZC3H7B, HIPK3, ANKRD46, MFAP3L, DPPA4, PMAIP1, KLF6, PJA1, GMEB2, PLCB1, C19orf12, MSL3, SNX31, TRMT61A, RAD23B, CD2AP, TUBGCP5, LAMA1, RBFOX2, EMSY, TEF, SRXN1, SLC4A1, DDIT4L, STX6, NRP2, HOPX, KDELR2, PIGK, EI24, RNASEL, SLC36A2, FKBP4, CHCHD2, RASEF, CYLD, BTF3, GRB10, IBTK, USP28, STOM, ISL2, HSPA8, POU6F1, SUCLG1, PRPSAP2, KIAA0040, FGFBP3, USP9X, SLC41A1, ACVR1B, PIK3CB, SERPINA1, GJA1, PLAUR, PSAT1, ZNF200, GOLGA7, C5orf24, MED15, CMAS, SELENBP1, ASPM, ZNF785, ATP9B, USP48, COX7A2, ZNF746, PDLIM5, TGDS, CD79B, SPTSSB, SNX13, PMEPA1, CD1C, SEL1L, ANKRD10, PDK3, RHOV, MUC16, PERP, SPATA2, S100A9, L1CAM, ATP6AP2, CASP7, RALGAPA2, BCOR, FECH, GOLM2, PPP1R3B, ATP6V1G1, DLL4, SNAI1, DDX60L, ARL4D, WDR45B, ASRGL1, IFNLR1, BCL2, BPTF, CYP1A1, CEACAM19, RASGEF1B, HMG20B, KAT6A, BNIP3L, PLEKHA5, HOOK1, RAB32, EIF4G3, VIRMA, HERC5, PTGS1, TMEM61, ADAMTSL5, ESRRB, DBR1, SUZ12, BMPR2, CYTH4, MRPS35, SCN4B, SLC44A2, MICALL2, NAB1, KREMEN1, CSRP1, PTPRF, SEC23B, SERPING1, ITGA2B, APOL6, CYP2U1, HMGN1, WWC3, CTSS, GOLGA5, KAT2B, ZNF775, ZNF518B, FAM221A, TAGAP, LRCOL1, IFI27, KCNJ8, CLPTM1, MAPK8, CYCS, LCP1, S100A11, RAB6A, NEURL1B, PHYHIP, RNF138, AHDC1, MAB21L4, ULK1, ASL, CTRB2, PVALB, PRPF3, TAGLN3, XRN2, NOM1, SPRY2, TYRO3, YLPM1, ABCD4, DHRS2, SMO, ITM2A, ATP2B1, NUDT9, ETNK1, CXCL6, BCL2L10, NAMPT, GPR12, SSR2, FXN, SUSD6, ZMYND11, CAPN13, B3GLCT, ARID1A, ZNF286A, GOLPH3, TRA2B, IRX3, ZNF331, CYP26B1, SIX4, FMO2, IRS2, SPINT2, KRT5, OXSR1, YWHAE, ZNF346, GNA13, HES1, HIP1, BRK1, TMEM242, SLC1A4, TMTC4, CEP120, PWWP2B, DPY19L4, CABLES1, RAP1A, RAB11FIP1, CPXM2, LILRA5, SLC13A2, KCNMB4, FBLIM1, NOAZFP, TMEM161A, PIM1, CYYR1, DNAJA2, FAM199X, SLC27A2, UFM1, UPP1, RHBDD2, SMAD3, LMAN1, TNS3, NUP93, AGPAT3, GUCY1A1, CNEP1R1, ZFP69, NDUFB4, SDHB, POP4, ECT2, SHISA3, NLK, SNX14, ZNF688, CAMLG, TPP2, AQP3, CLDN18, IFT57, TOPBP1, ARSA, IL17RD, GPCPD1, LRRC58, WASHC2C, ARHGEF19, SLC16A14, SPDL1, ZNF222, ABCA9, IRGM, SSX2IP, SLC34A2, SKI, CPNE8, INTS10, PIK3C2G, DRD1, CEMIP2, PHLDA1, STK35, TSN, VHL, KDM3A, DHX35, C10orf88, ATOSA, GPHN, EEF2K, CD40, ALPI, EIF2B5, PTGS2, SHISA2, NRIP1, AHCYL1, LTN1, TEP1, CAMSAP2, ATP1A2, HNRNPA1L2, ITGAV, BIN1, NPPC, MBIP, RCBTB2, CHD7, BST2, SPATS2L, C1GALT1, TRIM21, MYOF, RC3H1, YIPF6, CLEC4F, SERPINB6, NEDD4L, LONRF2, CSRP2, SLC2A3, NMUR2, LDLRAP1, FAM91A1, SDE2, AQP1, FAHD2B, POLE4, RBM17, SLC38A5, TFAP2B, MAN2B2, NFU1, SEC23IP, TACC1, HSPH1, BCORL1, TINAGL1, NT5E, TWIST1, SPP1, HSD3B2, NEFM, ATP5MC3, KCNS1, ZNF133, ABTB3, CCNY, HAPSTR1, SOS1, GALNT11, RHEB, TCEA1, MIGA2, BRWD3, LRRC8B, KRT13, CCL20, NXT2, SLC15A2, ZNF608, DUSP9, HPCAL1, SOCS7, CMTM6, CXXC4, CYP4F2, WNT5A, SRRM1, TRA2A, MANBA, NAPG, PROX1, SOST, ZNF706, BTN3A1, CNOT10, OSTC, PTPN11, STK11IP, MAB21L3, RSL24D1, ACTB, ITGA8, REXO2, BBX, ZNF302, YTHDF2, DNAH5, FOS, TRIL, CXCL5, CAMK2D, SLC38A2, RNF145, MCM3, PRMT2IP, CRISPLD2, WDR18, CTR9, CARD6, ANXA1, PTGIS, SCN7A, BBS2, SLC5A11, IRX1, CXCL14, DIPK2B, OLFM1, INSIG1, CLEC11A, HBEGF, RNF111, ARF4, SFSWAP, FBXW11, TNFSF15, VCF2, INO80C, ZHX2, TMEM168, RAB20, MGST1, PLA1A, ELK4, CALB1, UPF3A, RPS6KA3, LACTB, ARL11, PLIN3, GATAD2B, MUC13, RIOK2, ID4, ZNF780B, ANP32E, CAMK2N1, EAPP, RBM11, RPS9, ZNF282, PDK4, P3H2, PUS1, CES3, FOXK2, BLTP1, KIF2C, CENPV, CREB3L1, NMI, RNF8, KY, BEND7, JDP2, PRPF19, ADAMTS1, UNCX, IL6, VANGL2, DPY30, CDKL2, AVPR1A, ZNF414, TAMALIN, DOHH, VSTM4, ZNF202, LCOR, NYNRIN, NFASC, PEX5, ADGRV1, CD300LG, ZCCHC12, VPS53, RFXAP, UBE3C, MPP3, LDHB, DZIP1L, TOP2A, MAOB, LAMP2, ARHGEF10L, FSCN1, SLC25A38, CASP4, TMX1, ZNF266, APOL1, UTRN, CTTNBP2, GNG7, BACH1, SETX, CDK5RAP3, CBS, LRRK2, TMEM170A, GBP4, PHB1, PRDX4, MAP2K5, NFKB1, ZFYVE27, KCMF1, KLHDC10, TMEM248, ZNF12, OTUD3, GEM, DLX4, WWOX, GBP3, BATF3, ENPP4, ZNF655, FGB, CDADC1, ZMYM5, C11orf24, C20orf96, EPS15, USF3, IL1RN, NSFL1C, NFX1, PCGF5, INPP1, RND3, SCNN1G, SDK1, FCHO2, DDX46, HDAC2, KCNJ16, PAK4, ANKRD34B, DIP2B, SMAD7, SNX4, SKAP2, HLF, MKNK2, AMPD2, MRPL23, FGA, RAP1GAP, CUL4B, EPHA2, NRSN2, SDC1, ASGR1, XPO1, PM20D2, SLF2, SLC7A2, TP53INP1, IGBP1, XPO7, OAT, APOL4, SLC45A3, CD209, ABCA4, FAIM, CNIH4, COXFA4, DEPDC7, SLITRK4, TMEM9, UBE4B, FKBP8, ZW10, TMEM67, EHF, UQCC4, LCN2, LEMD2, TTC32, CUL1, ARHGAP12, B3GNT7, H6PD, AGTR1, SNAPC1, ORC5, SERPINA5, CYP24A1, ITM2C, RRBP1, SIX2, FRAS1, WHRN, DGKH, CEP135, MTCH2, CHST10, CCND2, TMEM130, PMVK, CX3CL1, ZNF671, EPAS1, DMXL2, FGD4, RPS7, RARS1, CEP164, EVPLL, KIF14, ZC3HAV1, NUAK2, TOMM7, XYLT2, GADD45A, ZSCAN31, UBLCP1, MPC1, PADI2, VPS50, TRPC1, TRAF6, PTPN12, CYP2S1, ADRB3, CREM, MAP3K1, SEC23A, PIK3R5, CHST3, TLE5, DPY19L2, SEMA3G, VPS4B, AMOTL1, ALDH1L2, AHCTF1, LRATD2, STING1, GATAD1, MGST3, STX2, NOB1, PSMD4, KLHL29, DDX18, PTP4A2, PRR14, C5, GOLGA4, FAM3D, LRP2, DHX9, EDEM1, GNS, BMF, MCCC2, SETD7, SNAI2, MTMR6, TFDP2, CREBBP, LSM14A, CWH43, USP7, CASP8AP2, LGMN, NDUFS4, NRK, KDM4B, NPY5R, COX19, IL1B, PTPRJ, TNFRSF10D, PRTG, ZSCAN9, SMAP2, AKR1E2, TCEAL9, TMBIM6, PDCD6IP, NFIL3, PCM1, ZNF362, DNAJC13, SUB1, TASP1, TMPRSS3, NDEL1, MED30, KCNN3, RNF44, SREK1, ERICH1, SEC11A, DYNC2I1, FAF2, BUD13, STX12, APPBP2, BAG3, NUP205, ZNF322, FOXA1, MAT2B, PLD6, DEFB132, SCGB2A2, PTPRK, RPS6KA6, GPR88, ZCCHC24, GPD1L, BCL2L1, PPA2, EVI5, DNAJC3, MYOM3, TENT4A, CAPN6, CSGALNACT2, STAM2, PPARD, SCARA3, ATP5MJ, CCL11, ALAS1, PDXK, CLIC6, PLEKHG1, GCGR, TNFRSF19, ZNF43, NUP58, NCLN, GFPT2, TUBA1B, MYOM1, PNPT1, CDK14, KRABD4, HMOX1, PRRC2C, ARHGAP23, CUL2, IGFBP3, ZBTB38, SRP54, PIF1, CUL3, ZDHHC7, TTC8, FMOD, PHETA1, TCEAL1, AGL, CCSER2, GRSF1, TCEAL3, B4GALNT4, PGRMC1, ADAMTS15, SIK1, CYB5B, COBL, DYSF, PHF2, TMEM177, PKDCC, FTSJ1, MRO, TTC1, KIDINS220, RPS19BP1, STAMBP, RNF144B, OSBPL5, ZNF853, ZNF354A, ALG13, DDX1, AGTR2, IGFBP5, TYK2, PLSCR4, SMG9, YWHAQ, ZMPSTE24, GINS4, CAT, NFIC, EPSTI1, TINCR, RGS3, FBXO17, KLF4, CABP1, TNFRSF11B, GABRP, ISOC2, OCRL, ARL4C, ZC3H4, PITPNC1, IFT52, TCEAL2, NADK, LPGAT1, SPTSSA, ZC3HC1, INO80, DES, PLPP7, SIKE1, ESCO1, HPF1, NIPSNAP2, TRAFD1, MED10, FAM81A, C1orf53, EGR3, CPD, FUS, VPS37D, MTR, GK5, CD93, CBX4, FGFR2, SNX29, PSMB6, OCIAD2, CCDC14, CD83, CBX7, MYO5A, NUDT19, ANXA7, TSPAN15, APOH, NUP42, NBAS, ANAPC4, PTPN21, AADAT, ZFAND3, CLEC10A, SNTA1, ZNF148, SORBS2, GRHL2, FNDC3B, MAP4K4, WRNIP1, LYZ, ZNF254, ZFP36L1, FERMT2, RNF14, SAXO6, MTM1, IDNK, FREM1, ALPK2, RSL1D1, CALM1, HELZ, ANAPC7, SLC45A4, GNB1, EFR3A, NEURL3, PSMD2, SPTLC2, DNHD1, OVCH2, WIPI2, SLC45A1, EIF2S2, CCT4, PECAM1, PXDC1, LCLAT1, RNF6, ARPP19, PLEKHB2, SNRPE, LSM4, PRRG4, GAREM1, FBXO32, CALD1, CALCA, CYP4A11, ALDH7A1, FGR, RASA3, AHSG, JUP, PDGFRA, MKRN1, SAP130, BTBD3, SCPEP1, EBAG9, RNF122, PHF21B, UTP11, PGAP1, MPRIP, C2CD2, ALAD, CDC14B, ZBTB2, CEP41, PRDM15, COTL1, SOD3, GCLC, TFE3, ZNF805, CDC42SE2, PCDH18, VWA1, PLVAP, S100A2, DUSP4, VEGFA, DAB2IP, CCDC93, SOAT1, CLEC18B, IVD, COL16A1, RAN, ESYT2, AP2S1, EXOC3L4, NUDT12, ABCA13, FN3KRP, ZNF232, UACA, PPP1R14A, SNX6, FBP1, ZNF599, REG3G, VMA21, TCEAL6, SMARCA4, CHCHD3, MLXIPL, RNF19A, COPS7A, GZMB, ZDBF2, BDP1, C2CD5, STK39, ADCY9, ATF7IP2, BEGAIN, RFLNB, PGM1, NOX4, UHMK1, PIK3C2A, ARMCX6, RTL6, SLFN11, WFDC2, ANAPC5, SLC7A9, SLC25A4, TRIM66, ZSWIM6, TMEM87B, SENP6, AKAP11, PTPN2, UBE2W, CDK5RAP2, CCN2, PDIK1L, CLIP4, NDRG1, KCNE4, MOXD1, CD300C, TSEN15, FAM78A, TARBP1, IVL, PTGIR, SH3RF1, CLK4, NCAPH, ATP5MC2, GPIHBP1, ZNF875, DYNC1LI1, ING5, MRTFB, HINT3, ADPRH, FBXO28, SEC24A, GEMIN8, MLF2, CLBA1, TSPAN12, ALDH18A1, ECEL1, RABAC1, DDX6, TRMT10C, KLHL24, UTY, DPEP2, GSTP1, LGALSL, CDCA7, PHF6, EDN2, ARHGEF28, CEP170B, CDC16, INAVA, PTGER4, C1orf216, EPG5, IFI6, ACTR2, PSEN1, MBTPS1, EVA1C, GTF2A2, ZNF138, FOLR3, LIX1, DNMT1, LGALS3BP, TFRC, SLC1A5, CLEC7A, ZNF251, SEMA3D, ZNF680, RAB39B, GET1, DUT, ATXN3, E2F8, TRPM7, TNRC6A, MTRES1, COL12A1, ZNF264, NGDN, CTNNBIP1, RLF, KLHL8, TDRD3, CARD19, XPNPEP1, FBRS, PLXNA2, ZNHIT6, BCLAF1, C1orf52, PXDN, TOX, PPP1R3C, SLC18B1, DUSP5, SLC25A42, HRG, USP25, DCAF12, ICOSLG, GPAT4, PDK1, S100A10, CBFB, SRCIN1, TCAIM, POLI, PDP2, STAU1, CNOT8, DRC11, FXYD4, TUT7, RCN2, ABCF2, UBE2QL1, NOTUM, PKNOX1, MECR, F3, GJB2, RAB27A, PTGES3, ZKSCAN1, GOT2, ITGAX, RAPGEF2, EOGT, PTTG1IP, TFF1, PDCD5, USP51, NR3C1, GPR135, HYOU1, SRGN, ATP11C, MAPKAP1, FAM76A, ACP5, PCMTD2, COG2, SLC61A1, DENND5A, ACTA1, KIF21A, SIGMAR1, TAF15, DYNC1I2, CCN4, PPARGC1A, PRKCD, RAC2, TRIM47, COMMD4, PRKAB2, TRABD2B, UBR1, PGD, TSPAN9, ZNF212, OSBPL3, DCUN1D5, GLRX, ETF1, RPRD2, IREB2, MRAS, FGFRL1, COL6A3, PWWP2A, TRIM16, SCN3A, YPEL5, SEC24D, NFIB, NLRC5, UBAC1, VGLL3, FH, SAYSD1, PCDH20, SAR1B, SLC35C1, CLEC2D, WDR47, CCL8, CNOT4, QSER1, BEX4, UTP23, AKR1A1, MANBAL, IRF4, TIGAR, XPO6, DAD1, AFP, LIMK1, KRT80, SEMA3C, PIK3R1, ARHGAP35, CHAC1, CDC42, CUBN, MAN2A2, PPP2CB, U2AF1, ZNF689, TULP4, MYL12A, RIMBP2, KLF13, PCBP3, FBXL12, MARK3, SPR, RFX5, ARSD, SPARCL1, SPOCK2, TMEM128, PLCB2, ZNF575, FZD6, NDST1, HERC2, ZNF260, LIMCH1, RRAGB, MAL2, NR4A1, TIPRL, STK38L, KLF15, ZNF682, RHBG, HMGCS1, FAT4, NSMCE4A, UBE2K, EPS15L1, MAP1S, NEDD4, SP100, RBBP6, FLYWCH1, IL1R1, VAMP4, CEP250, SERINC2, SLC4A4, AKR1B1, ADA2, B4GALT5, KLKB1, GIMAP2, PATL1, BANP, SRPK1, ZNF334, MYADM, DENND1B, ALDH1B1, SNRNP70, MAP3K8, MLLT10, XIAP, MTFMT, GABARAPL1, ASNS, ESM1, NEIL2, NAPSA, PPP6R3, RNF4, LMO3, TBC1D13, KIF12, TXN, TPSD1, OXR1, STAG2, ZBED11, ELP3, MBP, CLK1, FOXI1, GABARAPL2, LRRC27, MAN1C1, HHEX, NAAA, SUPV3L1, LYPD3, RIOK3, HIVEP2, DACT1, DPT, ELL2, TIMM17A, CLEC4E, ZNF823, C1QTNF12, OPHN1, MGAM, NF2, MAP2K3, ZC3H6, TPPP, ATP2A3, EDNRA, MYSM1, SPC25, PARD3B, ASB13, RAPGEF1, SHH, BSG, REST, UTP25, LYPD6B, DDX60, AKAP13, PAPOLG, ALG10B, CPEB4, PTPN3, C2CD4C, AACS, EFCC1, RB1CC1, PIGR, MAPK9, BDKRB1, ZNF83, RLIM, GMNN, ZBED8L, GGCT, MRPL4, SLC27A1, CRYAA, FCGBP, YTHDC2, ARMCX1, SEMA4F, SMARCA2, RMI2, ZFP90, SLC38A4, PIP5K1A, ZNF776, COL6A1, OGDH, FBXO46, UVRAG, IFT88, SLC17A5, LAP3, AKAP1, ZSCAN12, KCNA1, H2AZ2, MGAT3, TACC2, DUSP6, EPB41L5, MS4A6A, GYPC, ATP6V1H, ZNF696, BMS1, PEMT, MUL1, KIAA0232, KANK1, GJA4, SERPINE2, CYP2R1, GNA11, CSF1, CCDC88C, ARL6, NIN, ARC, PPP1R3F, SBNO1, BEX5, ZYG11B, ZNF2, ALDH5A1, ZNF418, GALNT14, CLEC2B, PTAR1, HUNK, MAPK6, TMEM201, GARIN1A, ZNF25, CYBB, HSD17B2, KIT, TENT5A, RBM3, PDS5A, GORASP2, GDAP1, LATS2, SNX9, ETS2, PPP1CB, LYNX1, MAPK13, CASP14, MIER2, UMPS, ENPP2, CHAMP1, FAM241B, AHR, LOC728743, ARHGAP21, PNMA8A, CCDC117, FAH, SRSF4, KIFAP3, CYP46A1, SLC39A8, TNFRSF21, APH1B, ANO5, TFAP2C, NDUFAF1, LAPTM4A, C1orf159, ZNF684, ZFR, SERTAD1, AEBP2, DDX3X, DOK2, NKX3-1, COL1A2, CLDN1, PTPN18, DMKN, SERPINA3, PANX2, UGGT2, GMFG, PLD2, TSPAN5, HMGB3, BIRC2, RNF112, DLX2, MAGED1, AGO4, SPOP, GSDME, SKIL, KLF9, TBKBP1, ACTR1B, ZCCHC7, CHP2, TPM4, SLC46A3, IL7R, CHGB, INSR, ZNF726, TAMM41, AURKC, CENPE, MYO10, CD1E, ESYT1, SHQ1, DUSP7, N4BP1, SNX16, MR1, FNDC3A, LPL, CYBRD1
Column: elife-09214-supp1.xlsx-A-geneName
Caption: high number of reads mapping downstream the transcription termination site (TTS) (Figure 1A,B and **Supplementary file 1A**)  (A) Genes with transcription read-through identified in human ccRCC TCGA samples. (B) Genes involved in transcription termination and pre-mRNA processing with mutations in TCGA samples. (C) Genes with transcription read-through identified in human ccRCC cell lines. (D) Genes with transcription read-through identified in human 786-O ccRCC cells. (E) Genes with transcription read-through identified in human mesenchymal stem cells. (F) Genes with transcription read-through identified in mouse embryonic stem cells. (G) Genes with transcription read-through identified in human ccRCC TCGA samples, showing significant correlation between read-through levels and expression of downstream gene. (H). Read-Through RNA chimeras identified in human ccRCC TCGA samples and ccRCC cell lines. (I). siRNAs and Primer Sequences. (J) Sequences of RNA FISH probes.DOI: http://dx.doi.org/10.7554/eLife.09214.014

Genes (988): TACSTD2, LBH, TAFA4, UBE2I, CSDE1, NMT2, MGA, SERPINC1, CYYR1, CCL13, FETUB, COMMD5, HECTD4, BTBD2, SCNN1B, COL6A2, BAIAP3, GFPT1, CDC14C, OR52B4, HK2, MLXIP, ATP1A4, NRP2, TRABD, DEPDC7, CAMK4, EAPP, PDLIM3, RASD1, SPANXN3, FDFT1, TTI2, SHISAL2A, PLEKHS1, SYDE2, SCAF11, FAM178B, NPM2, COL12A1, SLC7A3, RNASEL, HORMAD1, RYBP, ATP5F1B, MFAP3L, EPHX1, PRRX1, TBC1D26, GARIN1B, MSI2, GH1, SMYD2, GCLM, ZNF765, TACR3, VPS26A, PANK2, LILRA6, NOD1, LDHB, AVPR1A, AFTPH, PDZD4, TMEM181, PDGFRL, SLC35B4, STMP1, ISM2, CHAC1, ELOVL5, CRCP, GSG1L, ANKRD63, GRPEL1, CDK5RAP1, PTGES3, HEMK2, RPS8, CARMIL2, KATNA1, SPDYA, CADM4, UNC45A, FRMPD4, TAMALIN, EPB41L4B, GPR63, CLK4, IGFBP3, COL23A1, DSCAM, PI4KB, LYPD2, HP1BP3, ATP8A2, NUP153, TIGAR, IL22RA2, STAG2, ZNF254, CCSAP, CHGA, LMBR1L, ZNF316, RAP2A, RPTN, PORCN, ENDOG, WDR13, GSTM4, KNG1, SPOCD1, SLC45A3, TMEM214, SLC38A7, HCN2, GOLGA6C, GFRA2, ZNF404, PSTPIP1, FGR, MOB3B, PKP3, AHCYL1, DYNC1I2, FAM107A, RELB, ZMIZ2, AGO1, MYL6B, CRACD, MLNR, CHST15, MEOX1, TDRP, PNOC, DPEP1, SORBS1, GYS2, RAB29, HVCN1, CFAP70, PSD4, DMRT1, RGS7, STON1-GTF2A1L, CNTNAP5, GP9, UCK1, ZNF493, THTPA, PLA1A, GUCY1B1, APBA1, ZFYVE27, ANK1, CBS, ASCL5, CARHSP1, ZNF777, CXCL5, MYBL2, PRKG2, SQOR, SH2D1A, USP34, POR, SPRR4, MINK1, TBX21, TMEM268, DCUN1D4, ITGAD, TRIM2, TRPM3, AQP7, FBL, FAM131C, CLDN11, MMP17, KCNJ8, PPM1H, STK33, SLC37A4, NMB, CXCL13, FBLN7, PKD2, MCM5, DGKZ, NOS2, PLCB4, GGCT, ATOH8, TMEM171, SLC10A3, LRFN1, DGAT2L6, TCF15, PASD1, SHISA7, KIF13B, CA5B, SPEG, NIT2, FBN1, NYNRIN, PSMD4, FGFR4, OR1I1, CRY2, RGS6, LEFTY2, SUGT1, ESPL1, ADAM17, ARHGEF3, HYKK, NECTIN2, TMEM184C, ARPP19, SLC38A8, WBP2, PROM2, BST1, ECSCR, GPAT4, CD300LB, ACAT1, MEAK7, ST8SIA2, GOSR2, AHDC1, ARHGEF2, CLXN, SHISA2, ESYT3, KRTDAP, LYPD6, GALP, ZNF527, MYH11, HSD3B1, SMIM26, IER5, ABCA8, AKNA, GSDME, NEUROG1, LPIN2, TMPRSS5, TNFAIP2, ELL, EEF1A1, FCHO1, SKOR1, SDHB, CLSTN1, IL2RB, CES4A, TMEM14B, TEX2, SLC35E2B, CNTN2, TMEM132B, GIPC3, SPG21, ANKRD46, DNAH7, GRHPR, EIF3G, LIMK1, ASGR2, PINK1, STARD8, NT5C3A, PHKG1, TFF2, KRT36, GINS4, KCNJ12, TMCO2, ALKAL1, KCNE5, ITFG2, GNPNAT1, LAMC2, TRAPPC10, LOC728743, OTULIN, LDLR, ST8SIA1, SCML4, NDUFV1, CARS1, TARS2, FAM110D, EZHIP, GNG7, A4GNT, TMEM200B, ATP2C2, LRRC39, ZYG11A, BCAS1, AXL, MASP2, PRTG, NSMAF, KYAT3, ATF7, CARD19, NPPB, CSRNP3, UBE2Z, STK31, CSMD3, TRAP1, C2orf66, LAMP2, GOLPH3, WASF2, ADAR, CHKA, ABCG2, BSND, ATP2A2, ZNF501, C1QTNF4, APP, SRC, CPLX4, SCYL3, MYOM2, PPP1R1C, SNAI1, NPAS1, WDR1, BCORL1, EIF4A2, GOT1L1, MYL12B, ZNF460, SUMO3, PPBP, AFM, QSER1, ARF4, THEM4, DPEP3, ZNF154, MMP13, MTNR1A, PRX, CCNE2, MCF2, ZNF737, FOXN1, NADK, VNN2, PRDM15, EMID1, NFATC1, INTS8, SLC12A5, CPNE2, TCP11L1, CMTM8, DEGS1, MEMO1, ZBP1, RPS13, ZNF273, AEBP2, SYNPO, AXDND1, CLCN4, ADAP1, HERC5, TUBA1B, ATAD3C, TBC1D14, RASA2, CCDC88C, DRC11L, ZSCAN21, GPR68, KRT6A, CEACAM16, ZNF805, SRSF4, NQO1, VGLL4, EPHA2, RFX5, ZFP41, ZSCAN18, TFCP2, TFF1, IL1A, EIF4G1, SCGB1A1, ZNF181, ZC3HAV1L, TLE2, NCCRP1, CLIC4, MFSD6, ABCA4, EXO5, POTEA, PLOD2, TEX11, DAW1, FARP1, AMMECR1L, CCL8, AUH, IL17RD, POGLUT3, GRIN3B, GIPC1, CYFIP1, DPPA2, ACSM4, PRRC2B, CEP112, RXFP2, STRIP1, ABCA13, DAPK1, FAM171A1, WDR89, SCGB3A1, BCL2, PSPC1, RPRD2, CTHRC1, SLC34A1, OPRK1, PGA4, TIMP2, ELOF1, FAM124B, NKX2-6, ANGPT4, PKN3, PIK3CD, CDH3, PPP6R3, ZNF785, DOK5, UVSSA, MED28, PIN1, LSM14A, AURKC, GAGE10, LHX9, KCNA5, NEK3, CAMK2N1, POTEE, BCAS4, SEMA4G, TIMM44, MTFR2, FHL1, ISCA1, SDHAF4, NEK2, ANKLE2, KIT, SETD9, MRC2, ZNF281, PTGIS, TJP2, GPR25, SLC12A8, DNAJB6, RSU1, FAH, CCIN, BTBD16, PIK3R6, GIMAP1-GIMAP5, CAMK2D, RAB8A, RPSA, CNIH1, ST8SIA4, IL17F, CCDC89, HEATR3, AGBL3, KDSR, SERPINA3, RBPMS2, ZNF417, ICAM1, INPP5F, CCL17, HDHD3, GRB10, EFNA5, TENT5A, LDAH, FMO1, MAP1LC3B2, RPL7L1, SEPHS1, HNRNPM, SYT16, LRRC37B, CCDC8, TICAM1, SAV1, SERPINA2, MCCC2, MAPK9, PFKFB3, C7, FAM177A1, GZMH, EXOC6, BBLN, ADSL, SIX1, MTMR1, GGACT, SF3A3, TTLL2, TXNDC15, KIF1B, HPRT1, DDX46, CORIN, DDC, ADAD1, SPTSSA, TRIB3, TLE3, D2HGDH, CFL2, LPL, DAGLB, IL7R, YEATS4, GOSR1, MALL, STK24, TGFBR1, CAMSAP1, DNM1L, BRPF3, MUC19, ZNF248, RNF223, ITGB5, RBBP5, CITED1, ADGRD1, VASH1, SMIM24, TEF, OSBPL3, MYOC, ELK4, GBP7, ROR1, TFDP2, GJA3, ZNF100, ARID3C, ST8SIA6, GARRE1, CRYBG3, RPL32, RGS13, BIN3, PUS1, LIX1, GJD4, TMPRSS7, GTF2I, AMZ1, PPP1R8, DISP3, IFI44L, CPB1, LRTM3, TPH1, ZNF688, UBE2H, SLC5A11, CEP68, PLD4, OSBP, CRTC3, PLEKHF1, ZNF618, SH3RF1, CER1, ATF3, ARFGAP3, ZNF586, CTDSPL2, LAPTM4A, LCOR, STT3A, RFLNB, LBR, F13B, UBAP2, NOL11, CD34, TBL2, CMTR1, UAP1, UNKL, FRAT2, SLC35A3, SELENON, OCA2, FOXK1, F11, COLEC11, RPH3A, MATN3, MPC1L, MUC5B, THBD, MLEC, SCN9A, C1QTNF12, IQSEC1, ZNF764, USP50, VHL, ZNF212, TCEAL9, FAM170A, ATF2, LIN9, CENPS-CORT, IL21R, SMC3, PLD2, SERPINB9, MYADML2, FAM135B, LONRF2, SLC22A11, CAMKK2, RRM2, OPRD1, CBR4, TTC17, ANKHD1-EIF4EBP3, SSTR3, TMPRSS11B, COL13A1, EVL, ACVR1B, SPON1, SIGLEC7, FBRS, HNF4A, GDF15, DOLPP1, HADH, ZNF846, ADGRF1, SLC4A3, OR4B1, NR4A1, CCNB2, ARHGAP23, IRAK2, TREH, C1orf21, AP1M1, ANKDD1A, ACTL8, C14orf93, ACSM1, CDH17, EGLN3, RNPEP, GCNT3, IL36R, NASP, NCAPG2, BATF, PHAF1, SLC36A3, HHEX, CPNE8, TXNDC11, FIGLA, NPR3, CHAMP1, RUNX3, CYB5R2, PLPP2, RBM43, OR1J2, EMX1, GNE, WNT8B, PODXL2, RAPSN, RPL29, ZNF396, PPP1R15B, AHCYL2, TENT5B, CBX8, BRF2, CYP2R1, ARL17B, BAZ1B, CLEC18B, BDH2, CACNB4, VN1R1, PAPLN, FOLR1, SLC22A13, TMEM123, GJD3, RASL10B, SRGAP1, SERPINE3, GORASP2, S100A3, MTMR12, RSL24D1, CPB2, MTHFD1L, CARTPT, PWP1, TDRD12, OTOP1, PFDN1, CTSL, IPO8, CCNY, UBTF, ADGB, TMEM39B, TCEAL6, C9orf152, SAMD9L, BEX3, MEP1B, NYX, EYA2, ENTPD2, TMEM225B, ZFP69B, ACTG2, ROR2, GPR156, PWWP2B, TCF7L1, TMTC1, BAX, EIF1AX, CSRP3, MCRS1, ATG101, SEC16B, PPEF2, NEIL1, HELZ2, FAM161A, YEATS2, KCNJ15, TMEM160, QSOX1, PTGFR, PTGFRN, UPF3A, MAN1C1, GARIN2, SYPL1, APMAP, SLC22A23, INPP5B, GNA15, CASD1, DDX3Y, MYO6, SEM1, SLC16A11, MIEF1, FBXW10B, KREMEN2, IL22RA1, CLEC4G, CELF5, RMC1, SLC38A1, ACOX2, KCNN3, SAMD9, NKX2-5, PGLS, CHST12, DDX3X, KMT5B, APOL3, FBXL18, PTPN4, E2F1, NAP1L4, KCNS1, CRISPLD2, RAD54B, AMBP, BMAL2, DVL3, IFT27, GPNMB, IP6K3, LAPTM4B, CLEC1A, PITRM1, ATF1, MED18, RASGEF1C, BAHD1, EDC3, DPF1, ZNF285, GLIPR2, C5orf24, AKAP11, RIPOR2, PLVAP, ARHGAP39, ICAM3, CABP7, SYNJ2, PDK1, NIPA2, NAA20, KLRD1, RELN, YPEL1, TNFSF14, AKNAD1, GFI1, SLC5A10, GPM6B, HCRTR1, PRMT8, P3H2, SIAH1, CAMLG, LTV1, GXYLT1, POMK, NRN1, MYO5A, SCN3B, KLF8, SLC34A2, GAL, MAB21L4, SLC17A6, AP1S3, HAP1, ZNF148, LIN7B, KCNB1, FZD1, MYO5C, RAP1GAP, FCMR, IL17D, ANXA3, KIAA1549L, DCAF12L2, THEMIS, MXD3, ADAM23, SLC38A11, HJURP, ATF6, GPR32, TTBK2, SPMAP2, ATP1A1, MSRB3, MYLK, PPP4R3B, RIPK4, TRIM71, CDK2AP1, C5orf47, FAM171A2, IGF2BP2, TTC39A, GJA10, PEF1, APOL5, PNPT1, FGA, HAVCR1, CFDP1, GHRHR, ZNF783, CAPN13, PYGO1, MRPL58, ZNF223, EML1, GLS, ADAMTSL3, STX12, PRKCG, TRMT11, MRFAP1, C5AR2, IL22, ASB18, FN3K, RIMBP2, ZZZ3, NIPA1, DOCK2, EIF4H, FAM171B, FBP2, SLC29A4, DDX60, FAM117B, PRKCB, PSMB2, KCNN2, GRIPAP1, TBX19, ATP13A2, RSL1D1, FAM193A, FANCE, FBLL1, RSPH3, KCNK1, CMTM6, POC1B-GALNT4, SYT14, PLEKHA2, PF4V1, STAU2, PRAM1, TNFSF11, BCAR1, IL1R1, SRPX, ZNF687, RANBP17, SRM, B4GALNT2, P2RX1, PCNP, SPSB1, TCEAL1, AFP, CRYGN, RALBP1, TRIP11, PIGV, KDM4A, PHLDA3, SLC6A14, NDRG1, HSF2, FER1L6, MACF1, CALCRL, AFF4, TRAF1, EP400
Column: elife-09214-supp1.xlsx-A-Downstream_Tandem_Gene

Paper: PMC4744188 (part 1 of 2)
